Paper: PMC7824144
Source: Rummagene, which extracts columns of genes from supplementary tables. Genes are given as human symbols even where the study used another organism, and not in the table's order.

Column: antioxidants-10-00017.nxml--Gene
Caption: were accomplished. Sangon Biotech (Beijing, China) synthesized all of the primers, as presented in **Table 1**  Primer sequences, accession number, and product size for the quantitative RT-PCR for the analyzed genes in the testicular tissueStArCYP11A1CYP17A1HSD17B3CYP19A1PGC1-αSIRT1GAPDH
Genes (6): CYP17A1 CYP11A1 CYP19A1 GAPDH SIRT1 HSD17B3
